Paper: PMC11535711
Gene lists read by software from the paper's tables and supplementary files (Rummagene). Names were converted to human gene symbols, whatever the organism studied; row order is not kept.

Column: jitc-12-11-s001.pdf-0-C2
Genes (19): CDC37L1, CXCL10, DOCK8, EPSTI1, FASLG, GNLY, HAPLN3, HAVCR2, HLA-F, IFI30, IFIT2, ITK, JAK2, LCP2, PLGRKT, RNF19B, RNF213, SLC15A3, STAT2

Column: jitc-12-11-s001.pdf-0-PTPRC
Genes (19): APOL6, CD8A, DRAM1, ETV7, FCGR1A, FPR3, GBP4, GPR171, IL2RA, LILRB4, PARP14, SH2D1A, SIRPG, SLAMF8, SRGN, STAT1, TAP2, TIGIT, UBE2L6

Column: jitc-12-11-s001.pdf-0-HLA-DRA
Genes (19): APOL3, BATF2, CCL5, CCR5, CD163, CD274, CD96, DNAJA1, FCGR2A, FCGR3A, GZMB, IFIH1, IFIT3, IL21R, IL2RB, SP110, TLR8, TNFRSF9, UHRF2

Column: jitc-12-11-s001.pdf-0-C1QB
Genes (19): BTN3A3, CCL3L3, CCR1, CD69, CXCL11, GZMA, HLA-DRB1, IDO1, IL12RB1, NLRC5, PRF1, PTPN22, RIPK2, SIGLEC10, SP100, TNFAIP3, TRIM21, TRIM22, ZBP1

Column: jitc-12-11-s001.pdf-0-CD3E
Genes (19): B2M, BTN3A1, CXCR3, CXCR6, FGL2, GBP1, GBP3, HLA-B, IL15RA, LILRB2, MYO7A, NKG7, PPP1R18, PSMB9, RIGI, SAMSN1, STK10, TMEM140, UBA7

Column: jitc-12-11-s001.pdf-0-FCER1G
Genes (19): CCL8, CD86, CSF1, CTLA4, CXCL9, GZMH, IL15, IL18BP, ITGAL, LAP3, PDCD1, PDCD1LG2, PLAUR, RIC1, SAMHD1, SLA2, STX11, TRANK1, WARS1

Column: jitc-12-11-s001.pdf-0-C3AR1
Genes (19): C1QC, CD2, CD3G, CD74, CIITA, CTSL, GBP2, GBP5, GPR65, GPR84, ICAM1, ICOS, IRF1, ISG20, LAG3, PLA2G7, SAMD9L, TAP1, TNFSF13B

Column: jitc-12-11-s001.pdf-0-CCL4
Genes (8): CD300A, CD300LF, CD80, DOK2, IFNG, RANBP6, SPI1, STAT4
